Paper: PMC4298246
Gene lists read by software from the paper's tables and supplementary files (Rummagene). Names were converted to human gene symbols, whatever the organism studied; row order is not kept.

Column: bjd0171-1336.nxml--Unnamed_0
Genes (10): MAPK8 MAPK1 REL RELA FOS FOSB TP53 JUND RELB NFKB2
